Paper: PMC9771759
Gene lists read by software from the paper's tables and supplementary files (Rummagene). Names were converted to human gene symbols, whatever the organism studied; row order is not kept.

Column: cdr-5-4-995.nxml--Unnamed_2
Caption: hypomethylated in breast cancer tissues of cases compared to controls. Results are reported in **Table 2**  Genes differentially methylated in breast cancer tissues of cases compared to controlsSTK33TBXT (T)KCNH7ADAMTS2FAM19A5 (TAFA5)SIX2PLEC1ZNF833RAI1ZNF598USP4DOCK1UNC84AKLF16PRKACA
Genes (12): KCNH7, PLEC, DOCK1, KLF16, ADAMTS2, PRKACA, STK33, RAI1, SIX2, USP4, SUN1, ZNF598
